Source: Rummagene, which extracts columns of genes from supplementary tables. Genes are given as human symbols even where the study used another organism, and not in the table's order.

Genes (8): ADAMTSL3, AHR, ANGPT1, ASPA, BICC1, C3, C6, C7
Column: 13075_2020_2287_MOESM1_ESM.docx-0-ADAM22
Caption: to compute the enrichment score with an adaptation of the Gene Set Enrichment Method [2**1**]  Additional file 1 : Supplementary Table 1. Marker genes of the three synovial membrane fibroblast types. Supplementary Table 2. Significantly overexpressed genes in PD-1hi T cells according to Rao et al. Supplementary Table 3. Preservation of gene expression differences between baseline and response time point (week 20). Supplementary Figure 1. Preservation of differential expression changes associated to anti-TNF response in the synovium from baseline. Supplementary Figure 2. RTPCR replication of CX3CL1 and PIK3CD genes. Supplementary Figure 3. Association of the three fibroblast subsets at baseline with anti-TNF response. Supplementary Figure 4. Cell types associated with anti-TNF response: differences at week 20. Supplementary Figure 5. QRTPCR replication of TPH biomarker genes CTLA4 and TIMELESS. Supplementary Figure 6. Correlation between PD1hiCXCR5-CD4+ T cell abundance estimation using the cell deconvolution approach with the percentage quantified using immunofluorescence

Genes (7): CAMK2D, CD34, CEP126, CLIP3, CP, CXCL12, EGR1
Column: 13075_2020_2287_MOESM1_ESM.docx-0-CACHD1

Genes (8): G0S2, GDA, IQCC, LPCAT2, MAB21L2, MECOM, NOVA1, OSR2
Column: 13075_2020_2287_MOESM1_ESM.docx-0-FZD4

Genes (8): ARHGAP42, PKNOX2, RHOU, SETBP1, SSPN, TBX5, TMEM108, TRDMT1
Column: 13075_2020_2287_MOESM1_ESM.docx-0-PCDH18

Genes (8): ADGRA2, ANKRD29, ARL4C, ARSB, ASPN, AXIN2, C12orf75, CADM1
Column: 13075_2020_2287_MOESM1_ESM.docx-1-ADCY7

Genes (8): COMP, CRABP2, CRISPLD2, CUTC, DPP4, EDIL3, ELN, FHL2
Column: 13075_2020_2287_MOESM1_ESM.docx-1-CCNG1

Genes (8): FNDC1, IGF1, LTBP2, MBNL2, MCUB, MYOF, NLGN2, OAF
Column: 13075_2020_2287_MOESM1_ESM.docx-1-FLRT2

Genes (8): PRKD1, PTGIS, SFRP4, SMOC2, SRGAP1, STXBP5, THBS1, THBS2
Column: 13075_2020_2287_MOESM1_ESM.docx-1-PLXDC1

Genes (14): ADGRA3, ADGRG2, AGFG1, BTC, C10orf105, CLIP1, CNTNAP3, CSN1S1, CUX1, CXCL8, DAPK1, DNASE1L3, ENPP1, EREG
Column: 13075_2020_2287_MOESM1_ESM.docx-2-ADAM10

Genes (14): EZR, FNIP2, FOXO1, GALNT12, GFPT2, GPR18, GPR183, GPX3, GRAMD1B, HBEGF, HMGA2, HTRA4, KIF1B, LRRFIP2
Column: 13075_2020_2287_MOESM1_ESM.docx-2-ERRFI1

Genes (14): MFSD6, MSN, MT1G, MTHFD1L, MTUS2, NDP, NTN4, OSTF1, PACSIN2, PCSK6, PDE8A, PDLIM5, PGM3, PNP
Column: 13075_2020_2287_MOESM1_ESM.docx-2-MET

Genes (14): RBPMS2, RELL1, RGS16, RIOK3, SEC11C, SHTN1, SIX3, SORBS2, SOX5, STK38L, SUSD4, SV2B, SYT17, TIAM2
Column: 13075_2020_2287_MOESM1_ESM.docx-2-PPIL6

Genes (11): POLR1F, SLC9D1, TMEM196, TSPAN15, UBAP1, UGP2, USP24, UST, VPS13A, WARS1, ZNF385B
Column: 13075_2020_2287_MOESM1_ESM.docx-2-TIMP3

Genes (19): AKR1C3, CCDC86, CCL5, CDCA7, CEP128, CHN1, CST7, CXCR3, ENC1, EZH2, FANCI, HVCN1, ICA1, MIMS1, MYL6B, SCO2, SLC49A4, TOX, TOX2
Column: 13075_2020_2287_MOESM1_ESM.docx-3-PD-1

Genes (19): CTLA4, DDX54, DHFR, DPP3, DUSP4, EPSTI1, FABP5, FBXO41, FCRL3, MAP3K9, MIS18BP1, PFN1, PMAIP1, PRR5L, RAB37, SHMT2, TIGIT, TIMELESS, TSPOAP1
Column: 13075_2020_2287_MOESM1_ESM.docx-3-GZMK

Genes (13): ANXA2, DUSP2, ITM2A, MAF, PSMA4, RGS1, SLAMF6, SYT11, TBC1D4, TUBB4B, UBE2A, UBE2L6, UQCRC1
Column: 13075_2020_2287_MOESM1_ESM.docx-3-F5

Genes (18): ADA, ALPL, AMTN, CRTAP, CX3CL1, DIXDC1, HCLS1, LIPA, NT5DC2, PCOLCE2, PDE4B, PIK3CD, PLS3, PPP1R3C, PRELP, RPS6KA2, SERPINH1, TMOD1
Column: 13075_2020_2287_MOESM1_ESM.docx-4-Symbol

Paper: PMC7446220
